Paper: PMC4335362
Source: Rummagene, which extracts columns of genes from supplementary tables. Genes are given as human symbols even where the study used another organism, and not in the table's order.

Column: 12885_2015_Article_1034.nxml--Gene
Caption: T-cells purified as described in [**1**]  List of primers used for analysisFNG-CSFJak3IL6GATA3IL10Tyk2CD40CTLA4TGFβGAPDH
Genes (7): CD40, CTLA4, FN1, GAPDH, GATA3, IL10, IL6

Column: 12885_2015_1034_MOESM2_ESM.docx-1-Cytokine
Genes (13): CCL2, CCL5, CSF2, CSF3, IL13, IL17A, IL2, IL3, IL4, IL6, IL9, KITLG, VEGFA
